Paper: PMC12415848
Gene lists read by software from the paper's tables and supplementary files (Rummagene). Names were converted to human gene symbols, whatever the organism studied; row order is not kept.

Column: revised-supplementary_information_table_s2_bbaf456.xlsx-A_All_risk_genes-Intrahepatic_cholestaisi_risk_genes_transformed_by_Uniprot
Genes (20): LSR, PPM1F, USP53, AKR1D1, HSD3B7, MYO5B, NR1H4, TJP2, SLC25A13, SLC51A, ATP8B1, UTP4, VPS33B, ABCB11, ABCB4, WDR83OS, ZFYVE19, SEMA7A, FOXA2, KIF12

Column: revised-supplementary_information_table_s2_bbaf456.xlsx-A_All_risk_genes-Unnamed_1
Genes (283): GNAT1, ATP8B1, INSIG2, GPT, ATF3, MTTP, FDPS, PCK1, GAMT, VCAM1, HNF4A, CCND1, BCL2, CXCL10, NR3C1, S100A8, TIMP1, HMGCS1, MPO, FOS, TRIB3, APOA1, EDN1, APOE, CYP27A1, TP53, SCD, FAS, PLIN2, CTNNB1, ATF4, IL1B, CXCL8, RARB, GSTA2, ASNS, DEPP1, GSR, LEPR, ME1, SLC23A2, TSC22D1, CYP1B1, ABCC3, CCND3, CAT, NPPB, XBP1, VEGFA, COL18A1, CPT2, ANGPTL4, GPAM, CYP2C9, PHGDH, MMP2, EIF2AK3, TNF, E2F1, IFNG, RAC1, SLC51A, ALDOA, SOD2, ABCC1, CROT, GPX1, TMPRSS2, CCN2, CASP3, PPARGC1A, ADH4, GCLM, AP1S1, TXNRD1, CYP7B1, ABCA1, MCL1, CYP3A4, HMOX1, CEBPB, GSK3B, GCLC, TAGLN, IL10, LPL, NR1H3, BAX, CDKN1B, BIRC5, DUSP1, GSTP1, ADIPOQ, NOS2, HMGCS2, INS, LSS, ABCB11, GSTM1, SLC22A1, TFRC, SLC27A2, GADD45A, SLCO1B1, ACACA, ABCG8, SLC22A7, APOA4, SLC22A5, DGAT2, VLDLR, MAFG, CEBPD, BHLHE40, RRM2, FASN, NQO1, GOT1, CXCL2, RXRA, ABCC4, NFE2L2, RB1, MSMO1, CYP2D6, POR, CASP9, NR1I3, DDIT3, CDH1, PCNA, DNAJB1, WIPI1, CYP8B1, G6PC1, PRL, CDKN1A, FMO1, S100A9, FADS2, ITGB1, EGR1, ATF6, ABCG5, GPX2, HSD17B4, ELOVL6, ABCC2, ALPL, ICAM1, CYP2E1, ANGPTL3, ANXA5, KRT18, ECI1, APP, ACE2, NOS3, SLC3A2, PARP1, ABCG2, PPP3CA, SQSTM1, P4HB, CDK4, BCL2L1, HSPA8, IGF1R, MAPK3, HSPH1, HSPA5, EIF1, PDGFB, CYP7A1, CYP2C19, IGFBP3, IGF1, COL1A1, CLU, LDLR, PDK4, TRAFD1, CES2, SLC7A11, BAAT, CASP8, AGT, FABP1, DECR1, INHBE, NUPR1, TNFRSF11B, CASP7, MKI67, NFKB1, SOD1, APOB, EFNA1, CYP1A2, CCNE1, SRXN1, RNASE4, NR1H4, GDF15, SREBF1, AHR, SLCO2B1, H2AX, MAPK8, TP53INP1, CPT1A, OTC, SLC10A1, AKT1, SPP1, KRT8, TGFB1, UGT1A1, GSTM2, ABCB1, ALDH1A1, ECH1, PTGS2, CD36, ACTA2, TJP2, ABCB4, SERPINE1, RELA, FADS1, GSTM3, IL1A, MAPK14, CCL5, MET, SLCO1B3, IGFBP1, PPARG, REN, JUN, CDC42, SAT1, CYP2C8, SLC22A2, PKLR, PLAT, MAF, IL6, ALB, HIF1A, INSIG1, CRP, MYC, SESN2, HAL, GSTA1, CCL2, STAT1, KCNH2, DNAJB9, CYP3A5, AKR1B10, MAPK1, MMP9, NFKBIA, LEP, NR0B2, STS, EGFR, NR1I2, F2, GSTT1, EIF2S1, CYP2B6, SULF2, CD14, MT2A, ABCC6, AK4, HMGCR, CYP1A1, PPARA, CXCL1

Column: revised-supplementary_information_table_s2_bbaf456.xlsx-A_All_risk_genes-Unnamed_2
Genes (48): UGT1A6, ASAH1, ZFYVE19, LSR, PEX14, AP1S1, UGT1A10, UGT1A5, FOCAD, IFT56, ATP8B1, USP53, IARS1, SLC25A13, UGT1A1, UGT1A8, SLC2A2, LDHA, CYP7B1, FH, UTP4, VPS50, VPS33B, SEMA7A, TMPRSS6, MYO5B, BAAT, UGT1A4, UGT1A7, KIF12, AP1B1, SLCO1B1, ASS1, UGT1A3, SC5D, ABCB4, AMACR, TJP2, UGT1A9, HSD3B7, SLC51A, DOCK6, UBR1, NR1H4, ABCB11, PKHD1, PGM1, AKR1D1

Column: revised-supplementary_information_table_s2_bbaf456.xlsx-A_All_risk_genes-Unnamed_3
Genes (48): ESR2, NR1H4, NR1I2, VPS33B, STAT3, SLC25A13, AHR, CYP7B1, ABCC2, RASSF1, SLC22A2, ATP11C, ABCB11, AP1S1, PPARA, VIPAS39, GPD2, HLA-DRB1, AGER, UTP4, EGR1, ARC, PDZK1, MAF, XPR1, ENTPD1, CDC50A, NR0B2, SLC10A2, PPARG, TEK, ABCG2, SERPINA1, FGF19, JAG1, ATP8B1, NR1I3, CXCL2, MAFG, SHBG, ESR1, HLA-DQB1, MTM1, MYO5B, TJP2, GGTLC1, SLC22A1, ABCB4

Column: revised-supplementary_information_table_s2_bbaf456.xlsx-A_All_risk_genes-Unnamed_4
Genes (346): PGM1, GSTM3, SLC10A1, TRAFD1, TAGLN, CASP7, AKT1, SQSTM1, PDK4, HMGCR, ANGPTL3, MYC, JUN, E2F1, EGFR, CXCL10, INHBE, CYP2C8, LEPR, ZFYVE19, BCL2, SRXN1, PCNA, AK4, GSK3B, WIPI1, SLC2A2, CES2, AP1B1, FH, UGT1A3, MT2A, FOCAD, STAT1, MTTP, PHGDH, FMO1, ALPL, KCNH2, ABCG2, TRIB3, FOS, APOE, MET, PPP3CA, FADS1, IGFBP1, MAPK1, BAX, RNASE4, CCL5, EGR1, TP53, TMPRSS6, SLCO1B3, LEP, MYO5B, ABCC2, CDC42, ME1, NR0B2, GAMT, AP1S1, GSTP1, ABCC4, CYP3A5, CCNE1, FASN, HMGCS2, APOA1, ITGB1, CYP2E1, GSTT1, HLA-DRB1, GDF15, PTGS2, TNF, HSPA8, SLC7A11, INS, AGT, H2AX, CYP2C9, S100A9, FABP1, CPT2, GCLM, DNAJB1, S100A8, UGT1A8, EDN1, DDIT3, GOT1, PPARA, PPARGC1A, MTM1, GPX2, ABCB11, RB1, ABCA1, CASP3, ATP8B1, ATF6, HSD3B7, COL18A1, SLC22A5, CDK4, ECH1, CTNNB1, ADIPOQ, MAPK8, UGT1A6, HSD17B4, SREBF1, CCND3, ANXA5, HNF4A, ADH4, TJP2, SLC22A2, HAL, KRT8, ESR2, AHR, ACE2, SLC27A2, FDPS, GPAM, KRT18, ANGPTL4, SCD, CYP27A1, CYP7A1, VIPAS39, CDKN1A, BHLHE40, MAF, IFT56, VPS50, EIF2S1, NR1H4, RAC1, TIMP1, CYP2D6, NFE2L2, HSPA5, CXCL8, USP53, STS, SC5D, IL1A, UGT1A4, BCL2L1, GNAT1, SLCO1B1, ENTPD1, PRL, SLCO2B1, FAS, IGF1R, IL1B, TEK, CYP3A4, DECR1, RARB, IGFBP3, EIF1, INSIG2, VLDLR, TMPRSS2, GSTA1, VEGFA, CYP2C19, CYP1A2, NR1H3, APOA4, UGT1A1, UBR1, CROT, PDGFB, MPO, IL6, CPT1A, HMOX1, MMP9, SLC3A2, ABCG8, BIRC5, ALB, XPR1, RELA, CXCL2, LSS, COL1A1, DUSP1, UGT1A9, TFRC, P4HB, CDH1, CCL2, MSMO1, NOS3, BAAT, HIF1A, SLC23A2, SEMA7A, MAFG, GPX1, NFKB1, PLIN2, LDHA, IFNG, ABCC1, CYP1A1, UGT1A7, MCL1, RASSF1, TGFB1, MMP2, NOS2, ABCG5, CASP9, AGER, ATF4, ECI1, SULF2, GGTLC1, ICAM1, CDC50A, F2, GADD45A, PPM1F, CYP2B6, DEPP1, SLC22A7, CYP8B1, XBP1, EIF2AK3, LDLR, REN, PKHD1, TP53INP1, CYP7B1, ELOVL6, RRM2, ABCC3, SERPINE1, CASP8, UGT1A10, TSC22D1, CCND1, HLA-DQB1, ACACA, CD36, CAT, POR, LPL, ATP11C, CEBPD, PCK1, GCLC, MKI67, ACTA2, EFNA1, SLC22A1, GPT, WDR83OS, VCAM1, ASS1, LSR, SPP1, UTP4, FOXA2, APOB, NFKBIA, PLAT, NUPR1, NR1I3, SOD2, JAG1, ASNS, IARS1, UGT1A5, IGF1, PDZK1, ABCC6, MAPK3, AMACR, GPD2, SOD1, TXNRD1, TNFRSF11B, ATF3, DOCK6, MAPK14, ARC, CXCL1, SESN2, GSTM2, RXRA, ASAH1, ABCB1, SERPINA1, CRP, SHBG, HSPH1, DGAT2, INSIG1, SAT1, PKLR, G6PC1, VPS33B, ABCB4, ALDH1A1, SLC51A, AKR1B10, ALDOA, GSTA2, PEX14, CD14, CYP1B1, NR3C1, PARP1, GSTM1, CCN2, GSR, STAT3, AKR1D1, FADS2, DNAJB9, IL10, SLC10A2, CLU, CEBPB, NQO1, OTC, CDKN1B, PPARG, NPPB, ESR1, FGF19, NR1I2, SLC25A13, APP, KIF12, HMGCS1

Column: revised-supplementary_information_table_s2_bbaf456.xlsx-B_PPI_in_STRING-node1
Genes (219): ATF3, CYP2C8, NOS2, F2, LDHA, EIF2AK3, APOB, MAFG, BIRC5, CASP7, SOD1, ABCC3, ACACA, BAX, CEBPD, CPT1A, CYP3A5, G6PC1, PPARGC1A, HSPA5, CES2, HLA-DQB1, PTGS2, CASP3, CLU, KRT18, CDKN1B, MAF, RARB, LEPR, EGFR, NFKBIA, ABCB1, FOS, ATF4, MCL1, FDPS, ABCC2, COL18A1, ABCB11, AKR1D1, ABCG5, INSIG1, MAPK8, ITGB1, IGF1R, H2AX, CCL5, AKT1, CXCL10, RB1, MKI67, SLCO1B1, ANGPTL3, DUSP1, MSMO1, FADS2, ESR1, PPP3CA, ADH4, IGFBP3, GSK3B, ABCA1, NR1I2, AP1B1, NOS3, CYP27A1, INS, STAT1, ME1, DDIT3, MET, AGT, PPARA, CYP7B1, ELOVL6, SLC3A2, ABCG8, ADIPOQ, CYP3A4, BCL2L1, PPARG, FAS, APOA4, ENTPD1, PKLR, NR1H3, UGT1A6, GPX2, SLC22A7, AHR, BCL2, PARP1, DNAJB1, CYP2D6, CYP2E1, NQO1, HSPA8, ABCB4, MAPK1, FADS1, EDN1, IGF1, IL1B, FABP1, CDKN1A, ECH1, CCL2, JUN, UGT1A1, CYP1A1, ANXA5, CYP1B1, EIF1, CEBPB, GADD45A, CDK4, CASP9, E2F1, ASS1, GSTP1, NFKB1, ACE2, CTNNB1, MTTP, COL1A1, PLAT, GSTA1, ANGPTL4, VIPAS39, TP53, PCNA, ABCC1, HNF4A, SQSTM1, GCLC, LSS, UGT1A10, S100A8, IGFBP1, TNF, NR1I3, GSR, ICAM1, NR3C1, NFE2L2, CXCL8, GCLM, RELA, SLC2A2, ALDOA, ALDH1A1, CDC42, CAT, MAPK14, CCND1, APOA1, TGFB1, GPAM, MYC, CXCL2, CXCL1, CYP2C9, NR0B2, PCK1, IFNG, SCD, UGT1A3, IL1A, FASN, MMP2, GSTM2, EGR1, ATP8B1, IL6, UGT1A4, CD36, ASNS, CYP2C19, IL10, LPL, AK4, ATP11C, UGT1A8, CRP, HMGCR, CASP8, CCNE1, MMP9, INSIG2, FH, HMOX1, ATF6, HIF1A, STAT3, ACTA2, INHBE, UGT1A7, ALB, MAPK3, CYP2B6, SESN2, CYP8B1, FGF19, LEP, APOE, CYP1A2, CCN2, EIF2S1, CCND3, GOT1, APP, ESR2, NR1H4, CDH1, DNAJB9, CYP7A1, HMGCS1, GSTM1

Column: revised-supplementary_information_table_s2_bbaf456.xlsx-B_PPI_in_STRING-node2
Genes (213): TP53, CXCL10, ANGPTL4, MKI67, VPS33B, PPARG, ESR2, LEP, AP1S1, APOB, PTGS2, HSPA5, SHBG, MTTP, NFE2L2, SERPINA1, CYP8B1, INS, CYP7A1, MET, BCL2L1, SLC2A2, COL1A1, LEPR, HNF4A, ATP8B1, E2F1, CDK4, CXCL1, APP, REN, STS, OTC, VLDLR, TRIB3, GCLM, STAT1, HIF1A, APOA4, PDGFB, SERPINE1, NR1H3, NFKBIA, TP53INP1, EIF2AK3, MMP2, HMGCR, CYP2C8, BCL2, ME1, ATF6, CYP1A2, TMPRSS2, SOD1, STAT3, MMP9, RXRA, IGF1, LDLR, MAF, TAGLN, UGT1A7, ABCG8, HSPA8, TNF, NR0B2, SEMA7A, IGFBP3, MAPK14, CDKN1B, CYP2D6, NFKB1, DDIT3, CASP7, GPT, UGT1A10, SLC10A2, FABP1, SLC10A1, NQO1, ALDH1A1, CLU, CEBPB, TJP2, GSTM3, IGFBP1, SQSTM1, SOD2, UGT1A9, IFNG, SPP1, NR1I3, GSR, CCND3, FASN, UGT1A1, MAPK8, GSTP1, EIF2S1, CDC50A, PLIN2, PPARGC1A, ICAM1, SLC25A13, GADD45A, MCL1, SLC51A, RASSF1, ESR1, S100A8, TIMP1, IL10, CYP2B6, UGT1A6, GSK3B, PARP1, CXCL2, NR1I2, RELA, CRP, CXCL8, CPT2, SLCO1B3, CD36, S100A9, IL6, IGF1R, CASP3, CYP2C19, INSIG2, PKLR, CYP3A4, SC5D, KRT8, XBP1, SCD, GSTM2, MYC, EDN1, HSD17B4, APOE, FAS, LDHA, GSTA1, CTNNB1, SLC7A11, CEBPD, UGT1A8, ATF4, NOS3, UGT1A3, CDH1, SREBF1, CYP2E1, MSMO1, HMOX1, EGFR, TXNRD1, PCK1, PCNA, ABCG2, CDKN1A, UGT1A5, IL1A, ASS1, VCAM1, RRM2, CCND1, IL1B, GSTA2, MPO, RB1, FMO1, PRL, CYP3A5, CASP8, NOS2, HSPH1, NR1H4, MAPK3, GPD2, PPARA, HSD3B7, FOS, SLCO1B1, NR3C1, CCL5, CYP1B1, HMGCS2, GPX2, LPL, CYP1A1, GSTM1, TFRC, APOA1, POR, CDC42, JUN, CYP2C9, TGFB1, AGT, INSIG1, P4HB, ITGB1, PPP3CA, GOT1, UGT1A4, MAPK1, F2, CASP9, XPR1, CYP7B1, HMGCS1

Column: revised-supplementary_information_table_s2_bbaf456.xlsx-C_Gene_clusters-Gene_Name
Genes (276): POR, FGF19, SLC10A1, S100A9, RASSF1, ATF3, IL10, EGR1, ESR2, VLDLR, HMGCR, ELOVL6, ANGPTL4, SLC2A2, NR1I2, CYP3A5, GSTM3, CEBPD, CYP2C19, GSR, HSD17B4, PTGS2, MTTP, GSTA1, RRM2, UGT1A6, HSPA8, SQSTM1, BAX, LEPR, AP1B1, F2, UGT1A8, GSTM2, ATF4, NR3C1, HNF4A, GSTA2, APP, CEBPB, NR1H3, VIPAS39, TP53, GSTP1, PCNA, BCL2, GOT1, E2F1, ASNS, COL18A1, GSK3B, ALB, HMGCS2, RXRA, INSIG1, CYP2C8, SHBG, CPT1A, FH, ATP11C, MET, ABCB1, ABCC2, SLCO1B3, CYP1A1, H2AX, BCL2L1, FMO1, HIF1A, CXCL10, HSPA5, SLC51A, PDGFB, HMGCS1, UGT1A4, SOD2, CCND3, LPL, IGF1R, NFKB1, PRL, ABCG2, APOE, CCN2, AP1S1, IL1B, CCL2, CASP3, ABCA1, CDKN1B, SLCO1B1, FASN, CRP, MAPK1, IGFBP1, MSMO1, CTNNB1, ESR1, P4HB, ENTPD1, ADH4, NR0B2, CLU, ANGPTL3, SESN2, EDN1, TGFB1, NFE2L2, CYP2C9, MAPK3, G6PC1, SCD, PKLR, FDPS, NOS2, XBP1, ACTA2, HSD3B7, INSIG2, COL1A1, TXNRD1, TAGLN, AKR1D1, ABCC3, HSPH1, CASP8, NFKBIA, CAT, ABCG5, ICAM1, CXCL1, UGT1A10, CCND1, MCL1, MAPK8, CDC50A, SERPINE1, PLIN2, APOA1, SOD1, TMPRSS2, GADD45A, XPR1, MAF, ACACA, SEMA7A, CXCL2, UGT1A7, SPP1, AKT1, LDHA, SLC3A2, VPS33B, STAT3, MAFG, CASP7, SERPINA1, CYP2D6, ATF6, REN, APOA4, LDLR, UGT1A1, CYP2E1, ADIPOQ, DNAJB9, SLC22A7, BIRC5, RARB, ANXA5, PLAT, RELA, ALDH1A1, HMOX1, UGT1A9, GCLM, PPP3CA, LEP, ASS1, CDC42, CCNE1, INS, IL1A, SREBF1, MYC, NR1I3, TNF, STAT1, CYP2B6, EIF2S1, OTC, ABCB11, IGFBP3, FADS2, ECH1, CASP9, LSS, PPARGC1A, CYP7B1, CYP1B1, EIF2AK3, EIF1, IL6, S100A8, SC5D, STS, ALDOA, CPT2, FABP1, TJP2, NQO1, PPARA, DDIT3, KRT18, ABCC1, IGF1, ACE2, FOS, DNAJB1, RB1, MAPK14, AGT, GPX2, MKI67, SLC25A13, FADS1, UGT1A5, ABCG8, UGT1A3, CDKN1A, GPD2, DUSP1, GSTM1, CD36, ME1, TFRC, CDK4, PARP1, CCL5, NOS3, IFNG, PPARG, CYP8B1, MMP2, HLA-DQB1, JUN, CYP27A1, CDH1, NR1H4, ATP8B1, GPT, CXCL8, SLC10A2, MPO, CYP7A1, CES2, EGFR, GCLC, CYP1A2, SLC7A11, AHR, ITGB1, TRIB3, ABCB4, AK4, PCK1, GPAM, TP53INP1, TIMP1, APOB, CYP3A4, INHBE, VCAM1, KRT8, FAS, MMP9

Column: revised-supplementary_information_table_s2_bbaf456.xlsx-D_Cluster_annotations-Cluster
Genes (6): C3, C4A, C6, C5, C2, C7

Column: revised-supplementary_information_table_s2_bbaf456.xlsx-F_Genes_not_in_STRING-PPM1F
Genes (70): PEX14, UBR1, WIPI1, PKHD1, GGTLC1, G6PC1, MTM1, ASAH1, FOCAD, GDF15, UTP4, MT2A, PDK4, GSTT1, EFNA1, PHGDH, IARS1, ALPL, KIF12, SLC23A2, ZFYVE19, SAT1, DOCK6, BHLHE40, TRAFD1, AGER, DECR1, TNFRSF11B, NPPB, AMACR, WDR83OS, ARC, RAC1, BAAT, SRXN1, AKR1B10, SLC27A2, SULF2, GNAT1, CROT, KCNH2, FOXA2, JAG1, GPX1, USP53, CD14, SLC22A5, NUPR1, IFT56, TEK, SLCO2B1, HLA-DRB1, ECI1, RNASE4, VPS50, HAL, GAMT, TMPRSS6, PDZK1, ABCC4, SLC22A1, PGM1, DEPP1, LSR, SLC22A2, ABCC6, TSC22D1, MYO5B, VEGFA, DGAT2
